Paper: PMC3342081
Gene lists read by software from the paper's tables and supplementary files (Rummagene). Names were converted to human gene symbols, whatever the organism studied; row order is not kept.

Column: ebo-8-2012-181.nxml--Code_ID
Caption: algorithms, a cross-validation25 using a “leave-one-out” methodology was applied and the errors indicated in **Table 2**  Obtained errorsKB7BPO’Neill26NNID3
Genes (5): C6, C4A, C5, C2, C3
